Paper: PMC6689009
Source: Rummagene, which extracts columns of genes from supplementary tables. Genes are given as human symbols even where the study used another organism, and not in the table's order.

Column: 41467_2019_11614_MOESM5_ESM.xlsx-Supplementary_Data_2-Supplementary_Data_2_Gene_Set_Enrichment_Analysis_GSEA_ranked_gene_list; 41467_2019_11614_MOESM5_ESM.xlsx-Supplementary_Data_2-Unnamed_1
Caption: while an inverse correlation defined the STAT3-low gene signature (Supplementary Fig. 1m; Supplementary Data **2**)  Supplementary Data 2
Genes (151): EPO, IL22RA1, PTPN6, LIFR, IL12A, CSF2, IL6R, IL13RA2, OSM, IL6, SPRED1, PIAS2, IL20RA, IL2RA, LEP, STAM2, STAT1, IFNA17, GH1, SOCS2, IL2RB, IFNAR1, TYK2, IL5, IL4R, STAT5B, IFNW1, IFNAR2, IL9R, PIK3CG, IL6ST, AKT3, EPOR, PIAS1, STAT6, IL3, IL13, SOCS3, IFNK, SOCS4, CNTF, CCND1, IL15, IFNA14, STAT4, CCND2, AKT2, IL22, PIK3R3, IL20, IL22RA2, IL23R, IFNLR1, OSMR, CNTFR, CSF3, TPO, CBLB, STAT3, CSF2RA, IFNA7, IL24, CCND3, CSH1, STAM, IL12RB1, IFNA1, IFNGR1, IL11, IL19, IFNA13, IL2RG, PIK3R5, IFNA16, JAK2, IFNG, MPL, IFNGR2, GHR, CBLC, IFNA21, PRLR, PIAS3, IL21, IFNA4, IL7, SOS1, IL2, IFNA6, IL26, IL15RA, IL10, IL4, JAK3, SOS2, IL23A, IFNL1, PIAS4, CREBBP, IL9, SPRY1, PIK3CD, PTPN11, BCL2L1, SOCS1, LIF, CBL, GRB2, IFNA10, IL10RB, SPRY3, IL10RA, IFNA2, STAT5A, IL5RA, IFNA8, GH2, IFNB1, CSF3R, JAK1, PIK3CB, IL12RB2, IL3RA, SOCS5, EP300, SPRY2, CRLF2, SPRY4, LEPR, IL11RA, PRL, SOCS7, IFNL2, TSLP, IL13RA1, CISH, CSF2RB, CTF1, SPRED2, IL7R, IFNA5, PIK3CA, MYC, IL12B, PIK3R2, AKT1, CLCF1, STAT2, PIK3R1, IL21R, PIM1

Column: 41467_2019_11614_MOESM6_ESM.xlsx-Supplementary_Data_3-Unnamed_1
Caption: As important as identifying potential responders, we explored mechanisms underlying resistance in the STAT**3**  Supplementary Data 3
Genes (40): HERC5, MYO1C, DAP, RPN2, TWSG1, NUP37, SLC35F5, DTX3L, PALLD, ITGB1, FZD1, ZCCHC9, GNG12, GMPPA, NAGA, SH3PXD2B, BIRC2, HMG20B, NAMPT, SLC43A3, NAA38, SNAP23, ELK3, BRCA1, AIDA, STAT3, RHOJ, IGF2BP2, PTPN12, ZMYM6, C5orf15, SHQ1, TMEM51, FAM234A, KLHDC8A, NEDD9, PHYKPL, BACE2, CTNNA1, TPM4

Column: 41467_2019_11614_MOESM4_ESM.xlsx-Supplementary_Data_1-Unnamed_1
Caption: candidate, we established a transcriptomic signature reflecting the STAT3 pathway activation status (Supplementary Data **1**)  Supplementary Data 1
Genes (167): CTNNA1, POLE3, NUP37, CEP152, GATAD2A, ABHD11, DAP, TANC1, ASB13, BAG1, AGFG1, SNRPC, GNG12, TAPBP, ECI2, RETSAT, SLC43A3, RPS6KA3, HMG20B, UBALD2, BORCS8-MEF2B, SEPTIN6, PSKH1, PDGFC, FAM234B, TICAM2, NCAPH, CREBRF, RBBP8, MKRN1, ZDHHC5, ATXN7L3B, MAPK14, CTDSP2, KLHDC8A, COX7C, ITGB1, LCOR, AKAP1, METTL21A, PALLD, PSMA7, AP1M1, BACE2, RUNX2, FRMD3, MYO1C, BIN1, PPP1R18, MOSMO, RIN3, NEDD4, BIRC2, WDR37, SLC41A3, GPRC5B, TMX1, CAPNS1, PLEKHG1, DENR, UBA6, RFC2, SNAP23, KLHL7, MESD, METTL1, QKI, DTX3L, RPN2, FLOT1, RHNO1, IGF2BP2, FOXN3, KCTD5, BATF3, CDC6, TWSG1, FZD1, STMP1, TTC23, SEC24A, ANKRD40, GMPPA, PTPN1, TMEM35B, SZRD1, C2orf69, ZCCHC9, HMMR, NAMPT, ZNF747, EFCAB14, RHOJ, PEBP1, FAM234A, STAT3, SNX7, MATN2, PTPN12, EXOSC9, TMEM107, DNM2, TOGARAM1, C19orf53, NAGA, RAB15, IKZF5, SGMS2, STARD3NL, ACLY, ZCCHC14, TBC1D4, BORCS8, SHQ1, IFT57, SH3PXD2B, HAUS1, RGS3, EIF4G2, NEDD9, STK17A, SYT11, ABCC5, KIAA1143, HIC2, TPM4, AUH, STAU1, SLC35F5, BRIP1, ARHGAP17, WIPF1, ZMYM6, RICTOR, AGPAT3, POLR2D, SWAP70, BRCA1, NRM, AKT3, PRR11, ZNF101, PXDC1, MRI1, CAST, TMEM51, HERC5, USP31, PTBP3, SMS, PHYKPL, STOX2, TM4SF1, KDELR3, DNAJC14, TMED7-TICAM2, NAA38, ITGB5, PID1, ELK3, WIPF2, BRWD1, AFF1, AIDA, C5orf15, NIFK, PXYLP1
